Paper: PMC11309398 (part 3 of 5)
Source: Rummagene, which extracts columns of genes from supplementary tables. Genes are given as human symbols even where the study used another organism, and not in the table's order.

Column: pgen.1011359.s038.xlsx-Sheet1-Gene
Genes (1719): AAGAB, AAK1, AASS, AATF, ABAT, ABCA10, ABCA6, ABCB10, ABHD2, ABI2, ACACA, ACACB, ACADM, ACBD6, ACBD7, ACER2, ACP6, ACSL3, ACTB, ACTR2, ACTR3B, ACVR2A, ADAM32, ADAMTS17, ADAMTS19, ADARB1, ADCY1, ADCY9, ADD3, ADGRB3, ADGRL2, ADGRL3, ADGRV1, ADPGK, AEBP2, AFF1, AFF2, AFF4, AFG2A, AFG3L2, AGAP1, AGBL3, AGGF1, AGPS, AGTPBP1, AHCTF1, AHI1, AIG1, AK3, AK5, AK9, AKAP12, AKAP7, AKT3, ALDOC, ALMS1, ALS2, AMBRA1, AMD1, AMFR, AMN1, AMY2B, ANAPC16, ANAPC2, ANK1, ANK2, ANK3, ANKH, ANKHD1, ANKHD1-EIF4EBP3, ANKIB1, ANKRA2, ANKRD11, ANKRD12, ANKRD13C, ANKRD17, ANKRD30B, ANKRD36, ANKRD36B, ANKRD42, ANKRD46, ANKS1B, ANO4, ANO5, AP3B2, AP3S1, APBB2, APC, APLF, APLP2, APPL1, AQR, ARAP2, ARB2A, ARCN1, ARF3, ARFGEF2, ARFGEF3, ARHGAP10, ARHGAP12, ARHGAP21, ARHGAP26, ARHGAP32, ARHGAP44, ARHGAP5, ARHGEF12, ARHGEF26, ARHGEF28, ARHGEF7, ARID1A, ARID1B, ARL13B, ARL6IP1, ARMC2, ARMH3, ARPP21, ASAP1, ASCC3, ASH1L, ASIC2, ASPH, ASXL1, ASXL3, ATAD2, ATCAY, ATE1, ATF1, ATF6, ATF7IP, ATG2B, ATG4C, ATG5, ATM, ATOSA, ATP11B, ATP2B1, ATP2B4, ATP5F1C, ATP6V0A1, ATP6V1A, ATP6V1C1, ATP8A1, ATP8A2, ATP8B1, ATP9A, ATP9B, ATRNL1, ATXN1, ATXN10, ATXN2, ATXN7, AUTS2, B3GLCT, B4GALT6, BACH1, BACH2, BAZ2B, BBS5, BBS7, BBS9, BBX, BDP1, BEND6, BICD1, BICDL1, BIRC6, BKGD, BLTP1, BMAL2, BMP2K, BMPER, BMPR1B, BMPR2, BMS1, BNIP3L, BOC, BPTF, BRAF, BRD10, BRINP3, BRIX1, BRSK1, BRWD1, BRWD3, BTBD10, BTBD7, BTBD9, C10orf90, C2CD5, C2orf42, CA8, CACHD1, CACNA1A, CACNA1C, CACNA2D1, CACNA2D3, CACNB4, CACUL1, CADM1, CADPS, CADPS2, CALM2, CAMK4, CAMLG, CAMSAP1, CAMSAP2, CANX, CAP2, CAPRIN1, CAPZA1, CARMIL1, CARNMT1, CATSPERE, CBFA2T2, CBFB, CBL, CCAR1, CCDC126, CCDC13, CCDC148, CCDC158, CCDC66, CCDC7, CCDC88A, CCDC9, CCDC90B, CCDC91, CCNB1, CCNY, CCNYL1, CCSER1, CCSER2, CCT2, CCZ1, CCZ1B, CD2AP, CDC14B, CDC27, CDC42BPA, CDC73, CDH18, CDH20, CDK13, CDK14, CDK19, CDK8, CDKAL1, CDYL, CDYL2, CEP192, CEP290, CEP350, CEP43, CEP70, CEP83, CEP85, CEP85L, CEP89, CEP95, CFAP210, CFAP70, CHD1, CHD1L, CHD2, CHD6, CHD7, CHD9, CHM, CHMP5, CHRM3, CHST15, CHSY1, CIRBP, CLASP1, CLASP2, CLEC16A, CLIP4, CLNS1A, CLOCK, CLPX, CLU, CLVS1, CMPK1, CNKSR2, CNOT11, CNOT6L, CNTN1, CNTN4, CNTNAP5, COBL, COCH, COG2, COG3, COG6, COP1, COPA, CORO1C, COX4I1, COX5A, CPEB3, CPEB4, CPLANE1, CPNE3, CPQ, CPSF6, CRACDL, CRBN, CREBBP, CREBRF, CRIM1, CRKL, CRPPA, CRYL1, CRYM, CSGALNACT2, CSMD3, CSNK1G3, CSPP1, CSRNP2, CSRNP3, CST3, CTBP1, CTC1, CTCF, CTNNA1, CTNNA2, CTNND2, CUL1, CUL3, CUL5, CUX1, CWC22, CWC27, CWF19L2, CYCS, CYFIP2, CYP2J2, CYP2U1, DACH1, DAP3, DBP, DCAF17, DCAF5, DCLK1, DCLK2, DCTN6, DCUN1D4, DDI2, DDX17, DDX21, DDX5, DDX50, DDX6, DEK, DENND1A, DENND1B, DENND2A, DENND4A, DENND5B, DENND6A, DGKB, DGKD, DGKE, DGKH, DGKI, DHDDS, DHX29, DHX34, DIRAS2, DIS3L2, DKK3, DLAT, DLG1, DLGAP1, DLGAP2, DNA2, DNAAF11, DNAH6, DNAI4, DNAJB12, DNAJC1, DNAJC11, DNAJC16, DNAJC3, DNAJC6, DNM3, DNPEP, DOCK1, DOCK4, DOK5, DOP1B, DPY19L1, DPY19L2, DPYD, DPYSL2, DRC1, DROSHA, DSCAM, DTWD2, DYM, DYNC1H1, DYNC1I1, DYNC1I2, DYNC1LI1, DYNC2H1, DZANK1, DZIP3, EAF2, ECE1, ECPAS, EDIL3, EEA1, EEF1A1, EEF1AKMT1, EEF2, EEF2K, EEFSEC, EFCAB11, EFCAB6, EFR3B, EGLN1, EHMT1, EIF2S2, EIF3A, EIF3D, EIF3E, EIF3H, EIF4B, EIF4E3, EIF4G3, ELAPOR1, ELF2, ELMOD2, ELMOD3, ELP3, EMC2, EML5, EML6, EMSY, ENGASE, ENHO, ENO2, ENOPH1, EP300, EPB41L2, EPB41L4A, EPB41L4B, EPB41L5, EPHX2, EPPIN, EPRS1, EPS15, ERBB4, ERC1, ERC2, ERCC6, ERCC6L2, ERI3, ERMARD, ESCO1, ETFA, ETNK1, ETV5, ETV6, EVI5, EXOC2, EXOC5, EXOC6, EXOC6B, EXTL3, EYA3, EZH1, FAF1, FAIM2, FAM107A, FAM114A2, FAM117B, FAM120A, FAM120B, FAM135A, FAM135B, FAM13A, FAM13B, FAM163B, FAM169A, FAM171B, FAM185A, FAM193B, FAM216A, FAM53B, FAR2, FARP2, FARS2, FARSA, FASTKD1, FAT1, FAT3, FBN1, FBXL13, FBXL17, FBXL4, FBXO11, FBXO25, FBXO38, FBXO7, FBXO9, FBXW4, FCHO2, FCHSD2, FCSK, FER, FEZ1, FEZ2, FGD4, FGD6, FGF14, FGGY, FHOD3, FIP1L1, FKBP3, FKBP8, FMN1, FMN2, FMNL2, FNBP1, FNBP4, FNDC3A, FNDC3B, FNTA, FOCAD, FOXK2, FOXO3, FOXP1, FRMD4A, FRY, FSIP1, FTL, FTO, FUT8, GABARAPL2, GABBR2, GABPB2, GABRA2, GABRB1, GABRB2, GABRG3, GALK2, GALNT13, GALNT17, GALNT18, GAPDH, GAPVD1, GARNL3, GAS2, GAS7, GCLM, GCN1, GDAP1, GDAP1L1, GDAP2, GDI2, GFAP, GFOD2, GFPT1, GIGYF2, GIN1, GINM1, GKAP1, GLCCI1, GLCE, GLIS1, GLS, GMPS, GNA12, GNAO1, GNAQ, GNB1, GNB4, GNPTAB, GOLGA1, GOLGA5, GOLGA8A, GOLGA8B, GOLM1, GOLM2, GOLPH3, GON4L, GPATCH1, GPATCH2L, GPBP1, GPBP1L1, GPHN, GPLD1, GPR137B, GPR158, GRAMD4, GREB1L, GRHPR, GRIA1, GRID1, GRIN2B, GRIP1, GRIPAP1, GRK3, GRK4, GRM7, GRM8, GSK3B, GSTP1, GSTT1, GUCY1A2, GUCY1B1, H1-2, H1-3, H1-4, H2AC20, H2AC21, H2AC8, H2AZ2, H2BC21, H4C2, H4C3, H4C4, HABP4, HACE1, HACL1, HADHB, HAT1, HBS1L, HDAC5, HDAC9, HDGFL3, HECTD1, HECTD4, HECW1, HECW2, HENMT1, HERC1, HERC2, HERC4, HERPUD2, HIBADH, HIPK2, HIPK3, HMBOX1, HMGCL, HMGCLL1, HMGCS1, HNRNPA1L2, HNRNPA3, HNRNPM, HOMER1, HOOK3, HP1BP3, HPRT1, HPS5, HSP90AB1, HSPA12A, HSPA4, HTR4, HTT, HUWE1, HYCC1, IBTK, ICA1, ICA1L, ICMT, ID4, IDE, IFT25, IFT46, IFT57, IGF1R, IGF2R, IL1RAPL1, ILKAP, ILRUN, INTS4, INTS6L, INTU, IPO11, IPO9, IQCK, IQGAP1, ITCH, ITFG1, ITPKC, ITSN1, JAZF1, JHY, JMJD1C, JPH1, KALRN, KANSL1L, KAT6A, KAT6B, KATNAL1, KCNH1, KCNH5, KCNH7, KCNH8, KCNJ6, KCNK2, KCNMA1, KCNN2, KCNQ3, KCNT2, KCTD3, KDM1A, KDM1B, KDM4C, KDM5A, KHDRBS1, KHDRBS2, KHDRBS3, KIAA0319, KIAA0319L, KIAA1549L, KIAA1958, KIF1B, KIF3B, KIF5A, KIF6, KIFAP3, KITLG, KLHDC10, KLHL2, KLHL24, KLHL3, KLHL8, KMT2C, KMT2E, KMT5B, KPNA5, KPNB1, KRABD5, KREMEN1, KRIT1, L3MBTL4, LAPTM4B, LARGE1, LARP1B, LARP4, LCLAT1, LDB2, LDHB, LDLRAD3, LEPROTL1, LIFR, LMBR1, LMBRD1, LMO7, LMTK2, LNPK, LONP2, LPAR1, LPGAT1, LPXN, LRBA, LRCH1, LRCH3, LRP1B, LRP6, LRRC40, LRRC49, LRRC7, LTN1, LUC7L2, LYST, LZIC, MACF1, MAD1L1, MAGI1, MAGI2, MAGOH, MAN1A2, MAN2A1, MANBA, MAP2K4, MAP3K1, MAP3K4, MAP3K5, MAP3K9, MAP7, MAPDA, MAPK1, MAPK6, MAPK9, MAPRE1, MAPRE2, MARK1, MARK4, MAST1, MAST3, MBD2, MBD5, MBOAT2, MBTD1, MCCC1, MCF2L2, MCTP1, MDGA2, MDN1, ME1, ME2, MED12L, MED13, MED17, MEIS3, MEMO1, MERTK, METTL3, MFF, MFN2, MFSD8, MGA, MGAT5, MIA2, MIA3, MIB1, MICU1, MIGA1, MIMS1, MINDY3, MIPOL1, MITD1, MKLN1, MLH3, MLIP, MLLT3, MLYCD, MMP16, MMP24, MNAT1, MNT, MORC3, MORN2, MPHOSPH8, MPHOSPH9, MPP7, MPPED1, MPPED2, MRAP2, MRPL19, MRPL3, MRPL30, MRPS35, MRS2, MRTFA, MRTFB, MSANTD1, MSANTD3-TMEFF1, MSH3, MSL1, MSRA, MTA3, MTCL1, MTF1, MTG2, MTHFD2L, MTM1, MTMR10, MTMR7, MTO1, MTOR, MTR, MTREX, MVB12B, MYCBP2, MYH10, MYO1E, MYO5A, MYO9A, MYRIP, MYT1L, N4BP2L2, NAA16, NAA25, NAA35, NAB1, NADK2, NALCN, NARS2, NAV3, NBAS, NBEA, NBN, NBPF15, NCAM2, NCAN, NCEH1, NCKAP1, NCOA2, NCOR2, NDFIP2, NDRG3, NDST3, NDUFA10, NDUFA13, NDUFB2, NDUFS1, NEBL, NECTIN3, NEK1, NEK4, NEK7, NELL1, NELL2, NEMF, NEO1, NETO2, NEURL1, NF1, NFASC, NFATC3, NFIB, NFKB1, NFYB, NHLRC2, NIPBL, NKAP, NKIRAS1, NLGN4X, NLK, NMD3, NME7, NMNAT1, NMT1, NOLC1, NOX4, NPAS3, NPAT, NPEPPS, NPHP4, NPM1, NPTX1, NR3C2, NRF1, NRIP1, NRXN1, NRXN2, NRXN3, NSD1, NSD3, NSMCE2, NSUN6, NT5C2, NTNG1, NTRK2, NTRK3, NUDC, NUP133, NUP160, NUP35, NUP42, NUP54, OAT, OAZ1, OBI1, OGA, OGDH, OLA1, OMA1, ORC4, ORC5, OSBPL11, OSBPL1A, OTUD4, OTUD7B, OTULIN, OXCT1, PACRGL, PAFAH1B2, PAIP2, PAK1, PAK2, PAK3, PAK5, PALB2, PALS1, PAN3, PANK3, PAPOLA, PAPSS1, PARG, PARM1, PARN, PARP8, PATJ, PATL1, PCCA, PCDH10, PCLO, PCM1, PCMTD1, PCNT, PCNX1, PCNX2, PCSK5, PCYOX1, PDAP1, PDE3B, PDE4B, PDE4DIP, PDE8A, PDHX, PDIA3, PDIA4, PDPK1, PDS5B, PDXDC1, PDZD2, PEAK1, PEBP1, PER3, PEX1, PEX13, PEX3, PEX5L, PEX6, PGAP1, PGD, PHACTR1, PHAX, PHC3, PHF20, PHF20L1, PHIP, PHKB, PHLPP2, PHTF1, PI4KB, PIAS1, PIBF1, PICALM, PIEZO2, PIGN, PIK3C2A, PIK3C2B, PIK3C3, PIK3R1, PIKFYVE, PINX1, PIP4K2A, PITPNC1, PITPNM2, PJA2, PKD2, PKN2, PKNOX2, PLAAT1, PLCL2, PLEKHM2, PLEKHM3, PLOD2, PLPBP, PLPP1, PLPPR4, PLPPR5, PLXNC1, PMS1, PMS2, PNN, POC1B, POLB, POLI, POLR2J2, POLR2J3, POLR2K, POLR3C, POM121, POM121C, POU5F1, POU6F2, PPA2, PPFIA3, PPFIBP1, PPHLN1, PPID, PPIG, PPIL4, PPM1B, PPM1H, PPP1R13B, PPP2CA, PPP2R2B, PPP2R2D, PPP4R1, PPP4R3A, PPP6R2, PPWD1, PRDM4, PRDM5, PRELID2, PREX2, PRIMPOL, PRKACB, PRKAR2B, PRKCA, PRKCB, PRKCE, PRPF40A, PRRC2B, PRRC2C, PRRG1, PRSS12, PRUNE1, PRUNE2, PSD, PSD3, PSEN1, PSMA7, PSMB1, PSMD5, PSME3IP1, PTBP2, PTGES3, PTK2, PTN, PTP4A2, PTPN11, PTPN4, PTPRA, PTPRG, PTPRK, PTPRM, PTPRR, PTPRT, PUM1, PUS7L, PWWP2A, PXYLP1, QKI, QSER1, QTMAN, R3HDM1, R3HDM2, RAB11FIP1, RAB18, RAB23, RAB2A, RAB31, RAB3GAP1, RAB5IF, RAB6A, RAB7A, RABEP1, RABGAP1, RABGAP1L, RABGEF1, RALBP1, RALGAPA1, RANBP2, RANBP9, RAPGEF5, RARS1, RASA1, RASA2, RASA4, RASAL2, RASGRF2, RASGRP1, RB1, RBBP4, RBFOX1, RBM23, RBM26, RBM27, RBM33, RBM39, RBM4, RBM6, RBMS2, RDX, REEP3, REL, RELL1, REPS1, REPS2, RERE, REV1, REXO4, RFTN1, RFX3, RGPD5, RGPD6, RGPD8, RGS7, RHBDD1, RHOBTB3, RHOU, RIC8B, RICTOR, RILPL1, RIMBP2, RIMS1, RIMS2, RLF, RMC1, RMDN3, RNF10, RNF111, RNF13, RNF130, RNF138, RNF144A, RNF149, RNF169, RNF180, RNF214, RNF216, RNF220, RNF38, RNGTT, RNPC3, ROBO1, ROBO2, ROCK1, RPAP2, RPL19, RPL26, RPL35, RPL36, RPL36A, RPL36A-HNRNPH2, RPL6, RPL7, RPRD1A, RPRD1B, RPRD2, RPS15, RPS2, RPS20, RPS6KA3, RPS6KA5, RPS6KC1, RRAGA, RRAGD, RRP1B, RSF1, RSL1D1, RSRC1, RSU1, RTN1, RTN4, RUFY2, RUSC2, RYK, RYR2, SAFB, SAFB2, SAMD4A, SANBR, SAP130, SATB1, SATB2, SBDS, SCAF11, SCAF8, SCAMP1, SCAP, SCAPER, SCLT1, SCMH1, SCN8A, SCYL2, SDCCAG8, SDF4, SEC11A, SEC24B, SEC31A, SEC62, SEC63, SEL1L3, SELENOI, SELENOW, SEMA3C, SEMA4B, SENP6, SEPSECS, SERGEF, SERINC1, SESTD1, SETBP1, SETD2, SETD3, SETDB2, SF3B3, SF3B5, SFMBT2, SGMS1, SGPL1, SH3GL3, SH3RF1, SHANK1, SHC3, SHOC2, SHPRH, SHQ1, SIK3, SIPA1L3, SIRT5, SKAP2, SKIL, SLAIN1, SLAIN2, SLC12A2, SLC16A10, SLC16A14, SLC17A7, SLC1A4, SLC20A2, SLC25A16, SLC25A26, SLC25A6, SLC2A13, SLC30A4, SLC30A7, SLC33A1, SLC35F5, SLC37A3, SLC38A1, SLC38A9, SLC39A12, SLC41A2, SLC4A10, SLC4A7, SLC60A2, SLC6A15, SLC6A6, SLC71A1, SLC8A1, SLC8A2, SLCO1A2, SLF1, SLF2, SLITRK4, SLK, SLTM, SMAD5, SMAP1, SMAP2, SMARCA5, SMARCC1, SMC3, SMG1, SMN1, SMS, SMU1, SMYD3, SND1, SNTB2, SNTG1, SNX11, SNX13, SNX14, SNX25, SNX27, SOBP, SOCS7, SORCS3, SORT1, SOS1, SOS2, SOX13, SOX2, SPAG1, SPAG16, SPAST, SPATA6, SPATS2, SPCS2, SPDYE2, SPDYE2B, SPDYE5, SPECC1, SPECC1L, SPEN, SPHKAP, SPICE1, SPIDR, SPPL2A, SPPL3, SPTBN1, SRBD1, SRCAP, SRGAP2, SRPK2, SRSF4, SSBP2, SSH2, SSR1, ST3GAL6, ST6GAL2, STAM, STAM2, STAMBPL1, STARD3NL, STAU1, STAU2, STIL, STK33, STK38, STK39, STOX1, STPG2, STRN, STRN3, STT3B, STX12, STX6, STXBP5L, SUCLA2, SULT4A1, SUPT3H, SUPV3L1, SUSD1, SUZ12, SV2B, SWT1, SYCP2L, SYF2, SYN3, SYNDIG1, SYNE1, SYNJ1, SYT1, TACC1, TADA2A, TAF2, TAF9, TANC2, TANGO6, TANK, TAOK3, TARBP1, TARS3, TASOR, TASP1, TBC1D1, TBC1D12, TBC1D14, TBC1D30, TBC1D31, TBCD, TBCE, TBCEL, TBCK, TBPL1, TCEA1, TCERG1L, TDRD3, TEAD1, TERF2, TEX2, TFDP2, THRB, TIAM1, TIMM23, TIMMDC1, TJP1, TLCD4, TLCD4-RWDD3, TLE4, TLK1, TLK2, TM7SF3, TMCC1, TMED2, TMEFF1, TMEM116, TMEM117, TMEM128, TMEM131, TMEM132B, TMEM132D, TMEM138, TMEM165, TMEM181, TMEM192, TMEM232, TMEM245, TMEM50A, TMEM59, TMEM74, TMOD2, TMOD3, TMTC2, TMTC3, TMX4, TNFRSF11A, TNFRSF21, TNIK, TNKS, TNPO1, TNPO3, TNRC6B, TOGARAM1, TOMM20, TOP1, TOX, TPK1, TPST1, TRAPPC10, TRAPPC12, TRAPPC6B, TRDMT1, TRHDE, TRIM2, TRIM33, TRIM35, TRIM37, TRIM44, TRIM58, TRIM9, TRIO, TRIP12, TRIP13, TRMU, TRNT1, TRPC1, TRPM7, TRPS1, TSG101, TSN, TSNARE1, TTBK2, TTC13, TTC19, TTC28, TTC39C, TTL, TTLL11, TTLL5, TTLL7, TUBGCP3, TULP4, TUSC3, TUT4, TXLNG, TXNDC16, TXNL4B, TYRO3, UBA2, UBAC2, UBAP2, UBAP2L, UBB, UBE2G1, UBE2K, UBE2Q2, UBE2R2, UBE2V2, UBE3D, UBE4B, UBN2, UBQLN1, UBR2, UBR3, UBR5, UBXN2A, UBXN4, UBXN7, UGGT2, UGP2, UHRF2, UIMC1, UNC13B, UNC13C, UNC79, UNC80, UPK3BL1, UQCRH, USP10, USP22, USP24, USP25, USP31, USP33, USP34, USP42, USP45, USP47, USP48, USP7, USPL1, UTP18, UTP4, UVRAG, UXS1, VAMP3, VAPA, VAPB, VCAN, VMP1, VPS13A, VPS13C, VPS35L, VPS37A, VPS53, VRK1, VRK2, VSNL1, VTI1A, VWA3A, VWA8, WAC, WASHC3, WDFY1, WDPCP, WDR1, WDR17, WDR37, WDR41, WDR7, WHAMM, WWC3, XKR9, XPNPEP3, XPO1, XPO4, XPO5, XPO7, XRCC5, XRN2, XYLT1, YEATS2, YME1L1, YPEL2, YTHDC2, YWHAH, YY1AP1, ZBTB10, ZBTB11, ZBTB35, ZBTB44, ZBTB46, ZBTB47, ZBTB49, ZC3H12C, ZC3H13, ZC3H6, ZC3H7A, ZC3HC1, ZCCHC17, ZCCHC2, ZCCHC7, ZCWPW2, ZDBF2, ZDHHC20, ZDHHC21, ZFAND6, ZFP90, ZFPM2, ZFR, ZFX, ZFY, ZFYVE16, ZFYVE26, ZGRF1, ZKSCAN1, ZMPSTE24, ZMYM2, ZMYM4, ZMYM5, ZMYND11, ZMYND8, ZNF124, ZNF148, ZNF236, ZNF253, ZNF254, ZNF257, ZNF292, ZNF320, ZNF337, ZNF346, ZNF347, ZNF362, ZNF398, ZNF417, ZNF418, ZNF425, ZNF426, ZNF430, ZNF483, ZNF493, ZNF506, ZNF512, ZNF528, ZNF532, ZNF536, ZNF561, ZNF567, ZNF577, ZNF608, ZNF626, ZNF652, ZNF675, ZNF680, ZNF717, ZNF736, ZNF737, ZNF749, ZNF766, ZNF800, ZNF827, ZNF841, ZNF880, ZNF91, ZNF93, ZNF98, ZNRF2, ZSCAN26, ZSWIM5, ZSWIM6, ZXDA, ZZEF1, ZZZ3

Column: pgen.1011359.s039.xlsx-Sheet1-Gene
Genes (1551): AAGAB, AAK1, AASS, AATF, ABCA10, ABCA3, ABCD3, ABHD18, ABHD2, ABI2, ACACA, ACACB, ACADM, ACAP2, ACBD6, ACER2, ACP6, ACSL3, ACTB, ACTR3B, ACTR6, ACVR2A, ADAM32, ADAMTS17, ADARB1, ADCY1, ADCY9, ADD3, ADGRB3, ADGRL2, ADGRL3, ADGRV1, ADPGK, AEBP2, AFF1, AFF2, AFF4, AFG2A, AGAP1, AGGF1, AGPS, AGTPBP1, AHCTF1, AIG1, AK9, AKAP12, AKAP6, AKAP7, AKT2, AKT3, ALDOC, ALMS1, ALS2, AMBRA1, AMD1, AMOTL1, AMY2B, ANAPC16, ANAPC2, ANK1, ANK2, ANK3, ANKAR, ANKH, ANKHD1, ANKHD1-EIF4EBP3, ANKIB1, ANKRA2, ANKRD11, ANKRD12, ANKRD13C, ANKRD17, ANKRD30B, ANKRD36, ANKRD36B, ANKRD46, ANKS1B, ANO4, ANO5, ANP32B, AOPEP, AP3B1, AP3B2, AP3S1, APBB2, APC, APLF, APPL1, AQR, ARAP2, ARB2A, ARCN1, ARF3, ARF4, ARFGEF1, ARFGEF2, ARFGEF3, ARHGAP10, ARHGAP12, ARHGAP21, ARHGAP26, ARHGAP32, ARHGAP44, ARHGAP5, ARHGEF12, ARHGEF26, ARID1A, ARID1B, ARIH1, ARL13B, ARMC2, ARMH3, ARPP21, ASAP1, ASH1L, ASIC2, ASPH, ASXL1, ASXL3, ATAD2, ATAD2B, ATE1, ATF1, ATF6, ATF7IP, ATG4C, ATG5, ATM, ATP11B, ATP2B1, ATP2B4, ATP5F1C, ATP6V0A1, ATP8A1, ATP8A2, ATP8B1, ATP8B4, ATP9A, ATP9B, ATRNL1, ATXN1, ATXN10, ATXN2, ATXN7, AUTS2, B3GLCT, B4GALT6, BACH1, BACH2, BAZ1B, BAZ2B, BBS5, BBS7, BBS9, BBX, BCL2L13, BDP1, BEND6, BFAR, BICD1, BIRC6, BKGD, BLTP1, BMAL2, BMPER, BMPR1A, BMPR1B, BMPR2, BNIP3L, BOC, BPTF, BRAF, BRD10, BRIX1, BRWD1, BRWD3, BTBD10, BTBD7, BTBD9, BTRC, C10orf90, C2CD3, C2CD5, C2orf42, CA11, CACHD1, CACNA1A, CACNA1C, CACNA2D1, CACNA2D3, CACNB4, CACUL1, CADM1, CADPS, CADPS2, CALM1, CALM3, CAMK4, CAMLG, CAMSAP1, CAMSAP2, CAP2, CAPRIN1, CAPZA1, CARNMT1, CBFA2T2, CBFB, CBL, CCAR1, CCDC126, CCDC13, CCDC148, CCDC158, CCDC40, CCDC66, CCDC7, CCDC88A, CCDC90B, CCDC91, CCNB1, CCNY, CCSER1, CCSER2, CCZ1, CCZ1B, CD2AP, CDC14B, CDC27, CDC42BPA, CDC42BPB, CDH20, CDK13, CDK14, CDK8, CDKAL1, CDYL, CDYL2, CEP192, CEP290, CEP350, CEP43, CEP70, CEP85, CEP85L, CEP89, CERS6, CFAP210, CHD1L, CHD2, CHD6, CHD9, CHM, CHMP5, CHPT1, CHST15, CHSY1, CIRBP, CLASP1, CLEC16A, CLIP1, CLIP4, CLNS1A, CLOCK, CLPX, CLU, CLVS1, CMPK1, CNKSR2, CNOT6L, CNTN1, CNTNAP5, COCH, COG2, COG6, COP1, COPA, CORO1C, COX4I1, COX5A, CPEB3, CPEB4, CPLANE1, CPSF6, CRACDL, CRBN, CREBBP, CREBRF, CRIM1, CRKL, CRPPA, CRYL1, CSGALNACT2, CSMD1, CSMD3, CSNK1G3, CSPP1, CSRNP2, CST3, CTBP1, CTBP2, CTC1, CTCF, CTNNA1, CTNND2, CUL1, CUL3, CUL5, CUX1, CWC22, CWC27, CWF19L2, CYP2U1, CYP51A1, DBP, DCAF17, DCLK1, DCLK2, DCTN6, DCUN1D4, DDI2, DDX17, DDX6, DEK, DENND1A, DENND1B, DENND4A, DENND5B, DENND6A, DGKB, DGKD, DGKE, DGKH, DGKI, DHX29, DHX34, DIS3L2, DKK3, DLAT, DLG1, DLGAP1, DLGAP2, DNA2, DNAAF11, DNAAF9, DNAH14, DNAH5, DNAI4, DNAJC1, DNAJC11, DNAJC3, DNAJC6, DNM3, DNPEP, DOCK1, DOCK3, DOCK4, DOK5, DOP1B, DPP10, DPY19L1, DPY19L2, DPYD, DPYSL2, DRC1, DRC8, DROSHA, DTWD2, DYM, DYNC1H1, DYNC1I2, DYNC1LI1, DYNC2H1, DYNC2I1, DYNLL1, DZIP3, EAF2, ECPAS, EDIL3, EEF2, EEF2K, EEFSEC, EFCAB11, EFCAB6, EGLN1, EHMT1, EIF2AK4, EIF2S2, EIF3A, EIF3H, EIF4B, EIF4E3, EIF4G3, ELP3, EMC2, EML5, EML6, EMSY, ENGASE, ENO2, EPB41L2, EPB41L4B, EPB41L5, EPHX4, EPPIN, EPRS1, EPS15, ERBB4, ERC1, ERC2, ERCC4, ERCC6L2, ERI3, ERMARD, ESCO1, ETFA, ETNK1, ETV5, ETV6, EVI5, EXOC2, EXOC5, EXOC6, EXOC6B, EXTL3, EYA3, EZH1, FAF1, FAM107A, FAM114A2, FAM117B, FAM120A, FAM135A, FAM13B, FAM163B, FAM169A, FAM171B, FAM185A, FAM193B, FAM216A, FAM53B, FAR2, FARP2, FARS2, FARSA, FASTKD1, FAT1, FAT3, FBXL17, FBXL4, FBXO25, FBXO7, FBXO9, FBXW4, FCHO2, FCHSD2, FER, FEZ1, FGD4, FGD6, FGF14, FGGY, FHOD3, FIG4, FIP1L1, FKBP3, FKBP5, FKBP8, FMN1, FMN2, FMNL2, FNBP1, FNBP4, FNDC3A, FNDC3B, FNTA, FOCAD, FOXK2, FRMD4A, FRYL, FSIP1, FTL, FTO, FUT8, GABARAPL2, GABBR2, GABPB2, GABRA2, GABRB1, GABRB2, GABRG3, GALK2, GALNT13, GALNT17, GALNT18, GAPDH, GAPVD1, GARNL3, GAS2, GAS7, GCN1, GDAP1, GDAP1L1, GDI2, GFAP, GFOD2, GFPT1, GIGYF2, GIN1, GINM1, GKAP1, GLCCI1, GLIS1, GLIS2, GLIS3, GLS, GMPS, GNAO1, GNAQ, GNB1, GNPTAB, GOLGA1, GOLGA8A, GOLGA8B, GOLM1, GOLM2, GOLPH3, GON4L, GPALPP1, GPATCH1, GPATCH2L, GPBP1, GPBP1L1, GPC5, GPHN, GPLD1, GPR137B, GPR158, GREB1L, GRHPR, GRIN2B, GRK3, GRK4, GRM8, GSK3B, GSTP1, GSTT1, H1-2, H1-3, H1-4, H2AC20, H2AC8, H2AZ2, H2BC21, H4C2, H4C3, H4C4, HABP4, HACE1, HACL1, HADHB, HAT1, HDAC5, HDAC9, HDGFL3, HEATR5A, HECTD1, HECTD2, HECTD4, HECW1, HECW2, HERC1, HERC4, HERPUD2, HIBADH, HIPK2, HIPK3, HMBOX1, HMGCL, HMGCLL1, HNRNPA3, HNRNPM, HOMER1, HOOK3, HP1BP3, HPRT1, HPS5, HSP90AB1, HSPA4, HTR4, HTT, HUWE1, HYCC1, IARS1, IBTK, ICA1, ICA1L, ID4, IDE, IFT46, IFT57, IGF2R, ILKAP, INTS4, INTS6L, INTU, IPO9, IQCK, IQGAP1, ITFG1, ITFG2, ITPKC, ITPR2, ITSN1, JARID2, JAZF1, JHY, JMJD1C, JPH1, KANSL1L, KAT6A, KAT6B, KATNAL1, KCNH1, KCNH5, KCNH7, KCNH8, KCNMA1, KCNN2, KCNQ3, KCNT2, KCTD3, KDM1A, KDM4C, KDM5A, KDM8, KHDRBS2, KHDRBS3, KIAA0319, KIAA0319L, KIAA1549L, KIAA1958, KIF1B, KIF3B, KIF5A, KIF6, KITLG, KLHDC1, KLHDC10, KLHL2, KLHL20, KLHL24, KLHL3, KLHL8, KMT2C, KMT2E, KMT5B, KPNA5, KPNB1, KRABD5, L3MBTL4, LAPTM4B, LARGE1, LARP1B, LATS1, LCLAT1, LDB2, LDLRAD3, LIFR, LMBR1, LMBRD1, LMTK2, LNX1, LONP2, LPAR1, LPGAT1, LPXN, LRBA, LRCH3, LRP1B, LRP6, LRRC49, LRRC7, LRRTM4, LUC7L2, LYST, LZIC, MAGI1, MAGI2, MAGOH, MAN1A2, MAN2A1, MANBA, MAP2K4, MAP3K1, MAP3K4, MAP3K5, MAP3K9, MAP4K5, MAP7, MAPDA, MAPK1, MAPK6, MAPK9, MARK1, MBD2, MBD5, MBOAT2, MBTD1, MCCC1, MCF2L2, MCTP1, MDGA2, MDN1, ME1, ME2, MED12L, MED13, MED13L, MED17, MED30, MEIS3, MEMO1, METTL25, METTL3, METTL8, MFN2, MFSD8, MGA, MIA3, MIB1, MICU1, MICU3, MID2, MIGA1, MIMS1, MINDY3, MIPOL1, MITD1, MKLN1, MLIP, MLLT3, MLYCD, MMP24, MNAT1, MNT, MOB1A, MON2, MORC3, MORN2, MPP7, MPPED1, MRPL19, MRPL2, MRPL3, MRPL30, MRPS35, MRS2, MRTFA, MSANTD1, MSANTD3-TMEFF1, MSH3, MSL1, MSRA, MTA3, MTCL1, MTDH, MTHFD2L, MTM1, MTMR7, MTO1, MTR, MTREX, MTRF1, MTX1, MVB12B, MYCBP2, MYH10, MYO5A, MYO9A, MYRIP, MYT1L, N4BP2L2, NAA15, NAA16, NAA25, NAA35, NAB1, NADK2, NALCN, NAPB, NARS2, NAV3, NBAS, NBEA, NBN, NBPF15, NCAM2, NCAN, NCEH1, NCKAP1, NCOA2, NCOR2, NCSTN, NDFIP1, NDFIP2, NDST3, NDUFA10, NDUFA13, NDUFB2, NDUFB9, NEBL, NECTIN3, NEK1, NELL1, NELL2, NEMF, NEO1, NETO2, NEURL1, NF1, NFASC, NFATC3, NFIB, NFYB, NHLRC2, NIPBL, NIPSNAP2, NKAP, NKIRAS1, NLGN4X, NLK, NMD3, NME7, NMNAT1, NOL12, NOLC1, NPAS2, NPAS3, NPAT, NPEPPS, NPHP4, NPM1, NPTX1, NR3C2, NRF1, NRIP1, NRXN1, NRXN2, NRXN3, NSD1, NSD3, NTRK2, NTRK3, NUDC, NUP133, NUP160, NUP205, NUP42, NUP54, NUP98, OAT, OGA, OGDH, OMA1, ORC4, ORC5, OSBPL11, OSBPL1A, OTUD7B, OTULIN, OXCT1, PACRGL, PAFAH1B2, PAIP2, PAK1, PAK2, PAK3, PAK5, PALS1, PAN3, PANK2, PANK3, PAPOLA, PAPSS1, PARG, PARM1, PARN, PATJ, PATL1, PCCA, PCDH17, PCLO, PCM1, PCMTD1, PCNT, PCNX1, PCNX2, PCSK5, PCYOX1, PCYT1B, PDAP1, PDE4B, PDE4DIP, PDE7B, PDE8A, PDHX, PDIA3, PDIA4, PDK1, PDPK1, PDS5B, PDZD2, PEAK1, PEBP1, PER3, PEX1, PEX13, PEX3, PEX5L, PEX6, PGAP1, PHACTR1, PHAX, PHC3, PHF20, PHF7, PHIP, PHKB, PHLPP2, PHTF1, PI4KA, PI4KB, PIAS1, PICALM, PIGK, PIGN, PIK3C2A, PIK3C2B, PIK3C3, PIK3CA, PIK3R1, PIKFYVE, PINX1, PIP4K2A, PITPNC1, PITPNM2, PKD2, PKN2, PKNOX1, PKNOX2, PLCL2, PLEKHA5, PLEKHM2, PLEKHM3, PLOD2, PLPBP, PLPP1, PLPP4, PLPPR4, PLPPR5, PLXNC1, PMS1, PMS2, PNN, POLI, POLR2J3, POLR2K, POLR3C, POM121, POM121C, POU5F1, POU6F2, PPARGC1A, PPHLN1, PPIL4, PPIL6, PPM1B, PPM1K, PPP1R13B, PPP2CA, PPP2R2B, PPP4R1, PPP4R3A, PPP6R2, PRDM2, PRDM4, PRDM5, PRELID2, PREX1, PRKACB, PRKCA, PRKCB, PRMT5, PRRC2B, PRRC2C, PRRG1, PRTFDC1, PRUNE2, PSD, PSD3, PSEN1, PSMA7, PSMB1, PSMD5, PSME3IP1, PTBP2, PTDSS1, PTGES3, PTK2, PTN, PTP4A2, PTPN11, PTPN4, PTPRA, PTPRM, PTPRR, PUM1, PWWP2A, QKI, QRICH2, QSER1, QTMAN, R3HDM1, RAB23, RAB2A, RAB3GAP1, RAB6A, RAB7A, RABEP1, RABGAP1, RABGAP1L, RABGEF1, RALB, RALBP1, RALGAPA1, RANBP2, RANBP9, RAPGEF5, RARS1, RASA1, RASA2, RASA3, RASA4, RASAL2, RASGRF2, RASGRP1, RB1, RBBP4, RBM23, RBM26, RBM27, RBM33, RBM39, RBM6, RBMS2, REEP1, REEP3, REL, REPS1, REPS2, RERE, REV1, REXO4, RGPD1, RGPD5, RGPD6, RGPD8, RGS7, RHBDD1, RHEB, RHOBTB3, RHOU, RIC3, RIC8B, RICTOR, RILPL1, RIMBP2, RIMS1, RIMS2, RLF, RMC1, RMDN3, RMND1, RNF10, RNF111, RNF13, RNF130, RNF138, RNF144A, RNF149, RNF169, RNF180, RNF19B, RNF216, RNF220, RNF38, RNGTT, RNPC3, ROBO1, ROBO2, ROCK1, RPAP2, RPL19, RPL36, RPL7, RPRD1A, RPRD1B, RPRD2, RPS15, RPS2, RPS20, RPS6KA3, RPS6KA5, RPS6KB1, RPS6KC1, RRAGD, RSF1, RSL1D1, RSRC1, RSU1, RTN1, RTN4, RUFY2, RUSC2, RYK, RYR2, SAFB, SAFB2, SAMD4A, SANBR, SATB1, SATB2, SBDS, SCAF11, SCAF8, SCAP, SCAPER, SCFD1, SCLT1, SCMH1, SCN8A, SCYL2, SDCCAG8, SDF4, SDK1, SEC11A, SEC24B, SEC31A, SEC62, SEC63, SELENOI, SEMA3C, SEMA3D, SEMA4B, SENP1, SENP6, SEPSECS, SERGEF, SERINC1, SESTD1, SETBP1, SETD2, SETD3, SETD7, SETDB2, SF3B5, SFMBT2, SFXN5, SGMS1, SGPL1, SH3GL3, SHANK1, SHKBP1, SHOC2, SHPRH, SHQ1, SIPA1L3, SKAP2, SKIL, SLAIN1, SLAIN2, SLC12A2, SLC15A4, SLC16A10, SLC17A7, SLC20A2, SLC24A2, SLC25A16, SLC25A26, SLC2A13, SLC30A4, SLC30A7, SLC33A1, SLC35F2, SLC37A3, SLC38A1, SLC38A6, SLC38A9, SLC39A10, SLC41A2, SLC4A10, SLC4A7, SLC60A2, SLC8A1, SLC8A2, SLF1, SLF2, SLTM, SLX4IP, SMAD5, SMAP1, SMARCA5, SMARCC1, SMC3, SMCHD1, SMG1, SMG6, SMN1, SMS, SMU1, SMYD3, SNAP25, SND1, SNRNP48, SNTB2, SNTG1, SNX11, SNX13, SNX14, SNX25, SNX9, SOBP, SOCS7, SORBS1, SOS1, SOS2, SOX13, SOX2, SPAG16, SPAST, SPATA6, SPDYE2, SPECC1, SPECC1L, SPEN, SPHKAP, SPIDR, SPPL2A, SPPL3, SPTBN1, SRBD1, SRCAP, SRGAP2, SRPK2, SRSF4, SSBP2, SSH2, SSR1, ST3GAL6, ST6GAL2, ST7L, STAG1, STAM, STAM2, STAMBPL1, STAU1, STAU2, STK3, STK33, STK39, STOX2, STRN, STRN3, STT3B, STX17, STX6, STXBP5L, SUCLA2, SUPT3H, SUPV3L1, SUSD1, SUV39H2, SUZ12, SV2B, SWT1, SYCP2L, SYMPK, SYN3, SYNDIG1, SYNE1, SYT1, SYT9, TAB2, TACC1, TAF2, TAF9, TANK, TAOK3, TARS3, TASOR, TASP1, TBC1D1, TBC1D12, TBC1D30, TBC1D31, TBCD, TBCEL, TBCK, TBPL1, TCAIM, TCERG1L, TDRD3, TEAD1, TERF2, TEX2, TEX9, TFDP2, THRB, TIA1, TIAM1, TIMM23, TIMMDC1, TIMP3, TJP1, TLCD4, TLCD4-RWDD3, TLE4, TLK1, TLK2, TM7SF3, TM9SF3, TMCC1, TMED2, TMEFF1, TMEM116, TMEM117, TMEM128, TMEM131, TMEM132D, TMEM138, TMEM165, TMEM181, TMEM192, TMEM232, TMEM245, TMEM50A, TMEM59, TMOD2, TMOD3, TMTC2, TMX4, TNFRSF21, TNIK, TNPO1, TNPO3, TNRC6B, TNS3, TOP1, TPST1, TRAPPC12, TRAPPC6B, TRDMT1, TRHDE, TRIM2, TRIM33, TRIM35, TRIM37, TRIM44, TRIM58, TRIP12, TRNT1, TRPM7, TRPS1, TSN, TSPAN15, TTBK2, TTC12, TTC19, TTC28, TTC39C, TTL, TTLL11, TTLL5, TTLL7, TUBGCP3, TULP4, TUSC3, TUT4, TVP23B, TXLNG, TXNDC16, TYRO3, UBA2, UBAC2, UBAP2, UBAP2L, UBE2G1, UBE2K, UBE2Q2, UBE2R2, UBE2V2, UBE2W, UBE3D, UBE4B, UBN2, UBQLN1, UBR2, UBR3, UBR5, UBXN2A, UBXN4, UBXN7, UCHL3, UGGT2, UGP2, UHRF2, UIMC1, UNC13B, UNC13C, UNC5D, UNC79, UNC80, UQCRC2, UQCRH, USP10, USP24, USP25, USP31, USP32, USP33, USP34, USP42, USP45, USP47, USP48, USP7, UTP18, UTP4, UVRAG, UXS1, VAMP3, VAPB, VCAN, VDAC3, VEZT, VMP1, VPS13A, VPS13C, VPS35L, VPS37A, VPS50, VPS53, VRK1, VTI1A, VWA3A, VWA8, WAC, WASHC3, WBP2NL, WDFY3, WDR1, WDR17, WDR20, WDR33, WDR41, WDR7, WHAMM, WWC3, XKR9, XPO1, XPO4, XPO5, XRCC5, XRN2, YEATS2, YME1L1, YPEL2, YTHDC2, YTHDF3, YY1AP1, ZBTB10, ZBTB35, ZBTB44, ZBTB46, ZBTB47, ZBTB49, ZC3H13, ZC3H6, ZC3H7A, ZC3HC1, ZCCHC17, ZCCHC2, ZCCHC7, ZCWPW2, ZDBF2, ZDHHC20, ZDHHC21, ZFAND6, ZFPM2, ZFR, ZFX, ZFYVE16, ZFYVE26, ZFYVE9, ZGRF1, ZKSCAN1, ZMYM2, ZMYM4, ZMYND11, ZMYND8, ZNF124, ZNF148, ZNF236, ZNF254, ZNF257, ZNF292, ZNF337, ZNF346, ZNF347, ZNF362, ZNF418, ZNF425, ZNF430, ZNF483, ZNF528, ZNF532, ZNF567, ZNF577, ZNF608, ZNF638, ZNF652, ZNF680, ZNF717, ZNF736, ZNF749, ZNF766, ZNF800, ZNF827, ZNF839, ZNF841, ZNF880, ZNF91, ZNF93, ZNF98, ZNRF2, ZSCAN26, ZSWIM5, ZSWIM6, ZXDA, ZZEF1, ZZZ3
